Paper: PMC8870552
Source: Rummagene, which extracts columns of genes from supplementary tables. Genes are given as human symbols even where the study used another organism, and not in the table's order.

Column: pone.0264341.s018.xlsx-full_annotated_protein_results-gene
Caption: (p < 1.54 × 10−6 for baseline, p < 7.60 × 10−7 for fine-mapped, **S7 Table**)  List of colocalized, S-PrediXcan significant associations in PAGE.Across all model building strategies and training populations we identify 27 distinct associations that are both S-PrediXan significant and with significant evidence of colocalization. This spans 11 unique protein models and 8 phenotypes.(XLSX)  Click here for additional data file
Genes (70): A2M ACAN AFP AHSG AMN ANGPTL3 ANXA5 APCS APOB APOE ARSB BGLAP C5 CADM3 CD177 CD244 CD36 CD48 CD5L CD84 CRP CSF3 CTSH CXCL8 DDR2 ECM1 EFNA4 ESD F11 F5 FCGR3B FCN3 FCRL3 FETUB GCKR HP ICAM5 IL1RN IL6R IMPDH2 KREMEN2 LY9 LYN MAPK13 MPL NR1D1 NTRK1 NUDCD3 PAFAH1B2 PCSK7 PCSK9 PPP3R1 PRKAB2 PRSS2 RB1 RNF43 S100A12 S100A9 SERPINA3 SET SHC1 SLAMF6 SLAMF7 SOD3 SPHK1 TAGLN2 TPI1 TPM4 VEGFC XCL1

Column: pone.0264341.s018.xlsx-full_annotated_protein_results-EntrezGeneSymbol
Genes (68): A2M ACAN AFP AHSG AMN ANGPTL3 ANXA5 APCS APOB APOE ARSB BGLAP CADM3 CD177 CD244 CD36 CD48 CD5L CD84 CRP CSF3 CTSH CXCL8 DDR2 ECM1 EFNA4 ESD F11 F5 FCGR3B FCN3 FCRL3 FETUB GCKR HP ICAM5 IL1RN IL6R IMPDH2 KREMEN2 LY9 LYN MAPK13 MPL NR1D1 NTRK1 NUDCD3 PAFAH1B2 PCSK7 PCSK9 PPP3R1 PRSS2 RB1 RNF43 S100A12 S100A9 SERPINA3 SET SHC1 SLAMF6 SLAMF7 SOD3 SPHK1 TAGLN2 TPI1 TPM4 VEGFC XCL1

Column: pone.0264341.s014.xlsx-Sheet1-gene
Caption: have an RNA equivalent model in any tissue in GTEx v8 MASHR models [33] (**S3 Table**)  Proteins not in MASHR summaries.Model summaries for all proteins that do not have an RNA equivalent model for either Whole Blood models or any tissue as published in Barbeira et al 2020 GTEx v8 MASHR models. In total 19 distinct protein aptamers do not have an RNA equivalent model across any tissue model from Barbeira et al. 2020 GTEx v8 MASHR models. 424 aptamers do not have an RNA equivalent model in Whole Blood models from Barbeira et al. 2020 GTEx v8 MASHR models.(XLSX)  Click here for additional data file
Genes (1157): A2M ABL1 ABL2 ACAN ACP1 ACP5 ACVRL1 ACY1 ADAM12 ADAM9 ADAMTS1 ADAMTS13 ADAMTS15 ADAMTS4 ADAMTS5 ADCYAP1 ADGRE2 ADIPOQ ADM AFM AFP AGER AGR2 AGRP AGT AHSG AIF1 AIMP1 AIP AK1 AKR1A1 AKR7A2 AKT1 AKT2 AKT3 ALB ALCAM AMH AMIGO2 AMN ANG ANGPT1 ANGPT2 ANGPT4 ANGPTL3 ANGPTL4 ANK2 ANP32B ANXA1 ANXA2 ANXA5 ANXA6 APCS APOA1 APOB APOD APOE APOL1 APOM AREG ARG1 ARID3A ARPP19 ARSA ARSB ASAH2 ASGR1 AURKA AURKB AZU1 B2M BAD BCAM BCAN BCAR3 BCL2 BCL2A1 BCL2L1 BCL2L2 BCL6 BDNF BGLAP BID BIRC5 BIRC7 BMP1 BMP10 BMP6 BMP7 BMPER BMPR1A BMPR2 BOC BPI BRF1 BST1 BTC C1QA C1QB C1QBP C1QC C1R C2 C3 C4A C4B C5 C6 C7 C8A C8B C8G C9 CA1 CA10 CA13 CA3 CA4 CA6 CA7 CA9 CADM1 CADM3 CALR CAMK1 CAMK1D CAMK2A CAMK2B CAMK2D CAPG CAPN1 CAPNS1 CASP10 CASP2 CASP3 CAST CAT CBX5 CCDC80 CCL1 CCL11 CCL13 CCL14 CCL15 CCL16 CCL17 CCL18 CCL19 CCL2 CCL20 CCL21 CCL22 CCL23 CCL24 CCL25 CCL26 CCL27 CCL28 CCL3 CCL3L3 CCL5 CCL7 CCL8 CCNA2 CCNB1 CCNC CD109 CD163 CD177 CD200 CD200R1 CD207 CD209 CD22 CD226 CD244 CD27 CD274 CD300C CD33 CD36 CD38 CD4 CD47 CD48 CD55 CD59 CD5L CD70 CD80 CD83 CD84 CD86 CD93 CDC37 CDC42BPB CDH1 CDH15 CDH2 CDH3 CDH5 CDH6 CDK2 CDK5 CDK5R1 CDK8 CDKN1B CDNF CDON CEBPB CFB CFC1 CFD CFH CFHR5 CFI CGA CHEK1 CHEK2 CHGA CHI3L1 CHIT1 CHKB CHL1 CHST15 CHST2 CHST6 CKAP2 CKB CKM CLC CLCF1 CLEC11A CLEC1B CLEC4M CLEC7A CLIC1 CLU CMA1 CMPK1 CNDP1 CNDP2 CNTF CNTFR CNTN1 CNTN2 CNTN4 CNTN5 COL18A1 COL23A1 COL8A1 COLEC11 COLEC12 COMMD7 COTL1 CPB2 CPE CPNE1 CRELD1 CRIPTO CRISP3 CRK CRP CRTAM CRYZL1 CSF1 CSF1R CSF2 CSF3 CSF3R CSH1 CSH2 CSNK2A1 CSNK2A2 CSNK2B CSRP3 CST1 CST2 CST3 CST4 CST5 CST6 CST7 CTF1 CTSA CTSB CTSC CTSD CTSE CTSF CTSG CTSH CTSS CTSV CTSZ CX3CL1 CXCL1 CXCL10 CXCL11 CXCL12 CXCL13 CXCL16 CXCL2 CXCL3 CXCL5 CXCL6 CXCL8 CXCL9 CYCS CYP3A4 DAPK2 DBNL DCN DCTN2 DCTPP1 DDC DDR1 DDR2 DDX19B DHH DIABLO DKK1 DKK3 DKK4 DKKL1 DLL1 DLL4 DNAJB1 DNAJC19 DPP7 DPT DSC2 DSC3 DSCAM DSG1 DUSP3 DYNLL1 EBI3 ECE1 ECM1 EDAR EFEMP1 EFNA2 EFNA3 EFNA4 EFNA5 EFNB2 EFNB3 EGF EGFR EHMT2 EIF4A3 EIF4EBP2 EIF4G2 EIF4H EIF5 EIF5A ELANE ENG ENO1 ENO2 ENPP7 ENTPD1 ENTPD5 EPHA1 EPHA10 EPHA2 EPHA3 EPHA5 EPHB2 EPHB4 EPHB6 EPO EPOR EPS15L1 ERAP1 ERBB2 ERBB3 ERBB4 EREG ERP29 ESAM ESD ESM1 ESR1 ETHE1 F10 F11 F2 F5 F7 FABP1 FABP3 FABP5 FAM107A FAM107B FAM3B FAM3D FAP FAS FASLG FCAR FCER2 FCGR1A FCGR2A FCGR2B FCGR3B FCN1 FCN2 FCN3 FCRL3 FER FETUB FGA FGB FGF1 FGF10 FGF12 FGF17 FGF18 FGF19 FGF2 FGF20 FGF23 FGF4 FGF5 FGF6 FGF7 FGF8 FGF9 FGFR1 FGFR2 FGFR3 FGFR4 FGG FGR FLRT1 FLRT2 FLRT3 FLT3 FLT3LG FLT4 FN1 FOLH1 FRZB FSHB FST FSTL1 FSTL3 FTCD FTH1 FTL FUT3 FUT5 FYN GAPDH GAS1 GCG GCKR GDF11 GDF15 GDF5 GDF9 GDI2 GDNF GFAP GFRA1 GFRA2 GFRA3 GH1 GHR GHRL GNLY GNS GOT1 GP1BA GP6 GPC2 GPC5 GPD1 GPNMB GPT GRB2 GREM1 GRN GRP GSK3A GSK3B GSN GSTA3 GSTP1 GZMA GZMB GZMH H1-2 H2AC25 H2AZ1 H2BC21 HAAO HAMP HAPLN1 HAVCR2 HBA1 HBB HBEGF HCK HEMK2 HGF HGFAC HHLA2 HIBADH HIF1A HINT1 HIPK3 HK1 HK2 HMGB1 HMGCR HMGN1 HMOX2 HNRNPA2B1 HNRNPAB HNRNPK HP HPGD HPX HRG HS6ST1 HSD17B1 HSP90AB1 HSPA1A HSPA8 HSPB1 HSPD1 HTRA2 IBSP ICAM1 ICAM2 ICAM3 ICAM5 ICOSLG IDE IDUA IFNA10 IFNA2 IFNA7 IFNAR1 IFNB1 IFNGR1 IFNGR2 IFNL2 IGF1 IGF1R IGF2R IGFBP1 IGFBP2 IGFBP3 IGFBP4 IGFBP5 IGFBP6 IGFBP7 IL10RB IL11 IL12A IL12B IL12RB1 IL12RB2 IL13 IL15RA IL16 IL17A IL17B IL17D IL17F IL17RA IL17RB IL17RC IL17RD IL18BP IL18R1 IL18RAP IL19 IL1A IL1B IL1R1 IL1R2 IL1RAP IL1RN IL2 IL20 IL20RA IL22 IL22RA1 IL22RA2 IL23A IL23R IL24 IL25 IL27 IL27RA IL2RA IL3 IL33R IL36A IL36B IL36R IL4 IL5 IL5RA IL6 IL6R IL6ST IL7 IL7R IL9 IMPDH1 IMPDH2 ING1 INHBA INHBB INS INSR IRF1 ISG15 ISLR2 ITGA1 ITGA2B ITGAV ITGB1 ITGB3 ITGB5 ITIH4 JAG1 JAG2 JAK2 JAM2 JAM3 JUN KAT6A KDR KEAP1 KIR2DL4 KIR3DL2 KIRREL3 KIT KLK11 KLK12 KLK13 KLK14 KLK3 KLK4 KLK5 KLK6 KLK7 KLK8 KLKB1 KLRF1 KLRK1 KNG1 KPNA2 KPNB1 KRAS KREMEN2 KRT18 KYNU LAG3 LAMA1 LAMB1 LAMC1 LAYN LBP LCMT1 LCN2 LCORL LDHB LDLR LEPR LGALS2 LGALS3 LGALS3BP LGALS4 LGALS7 LGALS8 LGALS9 LGMN LHB LIFR LILRB1 LILRB2 LMAN2 LMNB1 LPO LRIG3 LRP1 LRP1B LRP8 LRPAP1 LRRK2 LRRTM1 LRRTM3 LSAMP LTA LTA4H LTB LTBP4 LTF LUM LY86 LY9 LY96 LYN LYPD3 LYVE1 LYZ MAP2K1 MAP2K2 MAP2K3 MAP2K4 MAP3K7 MAPK1 MAPK11 MAPK12 MAPK13 MAPK14 MAPK3 MAPK8 MAPK9 MAPKAPK2 MAPKAPK3 MAPKAPK5 MAPT MASP1 MATK MATN2 MATN3 MB MBD4 MBL2 MCL1 MDH1 MDK MDM2 MED1 MEPE MET METAP1 MFGE8 MFRP MIA MICA MICB MIF MMEL1 MMP1 MMP10 MMP12 MMP13 MMP14 MMP16 MMP2 MMP3 MMP7 MMP8 MMP9 MPL MPO MRC1 MRC2 MSLN MST1 MSTN MUC1 MYBPC1 MYC NAAA NACA NAGK NANOG NAPA NCAM1 NCR1 NCR2 NCR3 NEGR1 NGF NID1 NID2 NME1 NME2 NMT1 NOG NOTCH1 NOTCH2 NOTCH3 NPPA NPPB NR1D1 NR3C1 NRCAM NRG1 NRG4 NRP1 NRXN1 NRXN3 NSFL1C NTF3 NTN1 NTN4 NTRK1 NTRK2 NTRK3 NUDCD3 NXPH1 OAS1 OCIAD1 OLFM4 OLR1 OMD OPCML OSM P4HB PA2G4 PAFAH1B2 PAPPA PARK7 PCNA PCSK7 PCSK9 PDCD1LG2 PDE2A PDE3A PDE5A PDE9A PDGFA PDGFB PDGFRA PDGFRB PDK1 PDPK1 PDXK PDXP PEBP1 PECAM1 PES1 PF4 PFDN5 PGAM1 PGD PGF PGLYRP1 PGM1 PI3 PIANP PIAS4 PIGR PIK3CA PIK3CG PIK3R1 PIM1 PLA2G1B PLA2G2A PLA2G2E PLA2G7 PLAU PLAUR PLCG1 PLG PLXNB2 PLXNC1 POMC PON1 POR POSTN PPA1 PPBP PPIA PPID PPIE PPIF PPP3CA PPP3R1 PPY PRDX1 PRDX5 PRDX6 PRKAA1 PRKAB1 PRKAB2 PRKACA PRKAG1 PRKCA PRKCB PRKCG PRKCQ PRKCZ PRL PRLR PROC PROK1 PROS1 PRSS1 PRSS2 PRSS22 PRSS27 PRSS3 PRTN3 PSMA2 PSMA6 PSMD7 PSPN PTEN PTH PTHLH PTK2 PTK6 PTN PTPN1 PTPN2 PTPN6 PYY RAC1 RAC3 RAD51 RAN RARRES2 RASA1 RB1 RBM39 RBP4 REG1A REG4 RELT REN RET RETN RGMA RGMB RNASEH1 RNF43 ROBO3 ROR1 RPS27A RPS3 RPS3A RPS6KA5 RPS7 RPSA RSPO2 RSPO3 RSPO4 RTN4R RXFP1 S100A12 S100A4 S100A6 S100A7 S100A9 SAA1 SBDS SCARB2 SCARF1 SCARF2 SCGB2A1 SCT SECTM1 SELE SELL SELP SEMA3A SEMA3E SEMA5A SEMA6A SEMA6B SERPINA1 SERPINA10 SERPINA3 SERPINA4 SERPINA5 SERPINA6 SERPINC1 SERPIND1 SERPINE1 SERPINE2 SERPINF1 SERPINF2 SERPING1 SET SEZ6L2 SFN SFRP1 SFTPD SGTA SHBG SHC1 SHH SIGLEC1 SIGLEC14 SIGLEC6 SIGLEC7 SIGLEC9 SIRPA SIRT2 SKP1 SLAMF6 SLAMF7 SLC25A18 SLITRK1 SLITRK5 SLPI SMAD2 SMAD3 SMOC1 SMPDL3A SNAP25 SNCA SNRPF SNX4 SOD1 SOD3 SORCS2 SOST SPARC SPARCL1 SPHK1 SPHK2 SPINT1 SPINT2 SPOCK2 SPON1 SPP1 SPTAN1 SRC SSRP1 SST STAB2 STAT1 STAT3 STAT6 STK16 STK17B STX1A SUMO3 TAB1 TACSTD2 TAGLN2 TBK1 TBP TEC TEK TF TFF1 TFF2 TFF3 TFPI TG TGFB1 TGFB2 TGFB3 TGFBI TGFBR2 TGFBR3 TGM3 THBS1 THBS2 THBS4 THPO TIE1 TIMP2 TIMP3 TK1 TKT TLR2 TLR4 TMPRSS15 TNC TNF TNFAIP6 TNFRSF10A TNFRSF10B TNFRSF10D TNFRSF11A TNFRSF12A TNFRSF13B TNFRSF13C TNFRSF14 TNFRSF17 TNFRSF18 TNFRSF19 TNFRSF1A TNFRSF1B TNFRSF21 TNFRSF4 TNFRSF6B TNFRSF8 TNFRSF9 TNFSF11 TNFSF12 TNFSF13B TNFSF14 TNFSF15 TNFSF18 TNFSF4 TNFSF8 TNFSF9 TNNI2 TNNT2 TOP1 TP53 TPI1 TPM1 TPM4 TPO TPSB2 TPSG1 TPT1 TSHB TSLP TXNDC12 TYK2 TYMS TYRO3 UBB UBC UBE2G2 UBE2I UBE2L3 UCHL1 UFC1 UFM1 ULBP1 ULBP2 ULBP3 UNC5C UNC5D USP25 VAV1 VCAM1 VEGFA VEGFC VTA1 VTN VWF WFIKKN1 WFIKKN2 WIF1 WNT7A XCL1 XPNPEP1 XRCC6 YES1 YWHAB YWHAE YWHAG YWHAH YWHAQ YWHAZ ZAP70
